Paper: PMC4909118
Source: Rummagene, which extracts columns of genes from supplementary tables. Genes are given as human symbols even where the study used another organism, and not in the table's order.

Column: v1.xml-Table_1-Gene
Genes (5): CX3CL1, CD40, CX3CR1, IL6, GAPDH
